Paper: PMC8024778 (part 2 of 4)
Source: Rummagene, which extracts columns of genes from supplementary tables. Genes are given as human symbols even where the study used another organism, and not in the table's order.

Column: iovs-62-4-1_s012.xlsx-TGFB_TNFA_overlap_2_5_ng-2000-2017_QIAGEN_All_rights_reserved
Caption: Details about the primary antibodies and the dilutions that were used are given in **Supplementary Table S2**  Supplement 12
Genes (1416): POLR2A HSP90AA1 SPARC XIAP KIF26B IL1R1 RARB EIF2AK2 ATP8A2 CBX3 RPL23A TCF4 ADRA1A CYP2J2 ESR1 HUNK DEPDC1 POU2F2 RCAN1 MYOC UXT FGF1 F7 SAMD4B MMP14 SQSTM1 TAF4B WASF1 ABCC2 CLCN3 FOXC2 LAMA4 IL15 GSK3B NR1H2 DGCR8 ATF4 CDK1 TWIST1 CUZD1 ITGB3 ZYX NCOA2 CEACAM1 PPM1L CFTR CKS1B HSPB3 ID2 ADAM12 IKBKB IL36R MMP2 ELF3 P2RX7 USP36 RIPK2 HTRA1 PPP2CA FASN PTPN12 KLF2 RBCK1 SMAD3 AHNAK RHOB TRIM71 BACH1 EP300 HDAC2 CCL21 PTPN2 ADAM10 SPP1 TICAM1 SPON2 NLRP12 GBP1 PLA2G2F GNA15 IL19 AGXT RAF1 TAC1 ING4 BMX PBX2 PLAU TYRP1 ZNF580 MAPK10 CIP2A DUSP5 PDPK1 HTT IGFBP5 LILRA2 NUPR1 LRRFIP1 CPEB1 GNB3 MECP2 LAMA1 HOXA3 HMOX1 C1QA ARHGEF2 LBP RPS20 ITGAV RBMS1 HDAC4 KCNQ1 FN1 CCL25 TNFRSF1B GNB1 PTPN11 NT5E CFLAR MECOM YAP1 CLEC5A CCL5 FSHB MMP12 NOTCH1 SPHK2 DLK1 IL1A FOLR1 UBE2I PIN1 NOSIP PLD2 SMARCE1 RASSF1 CEBPD PTP4A3 DHX9 IL9 MAPK11 BMP15 NOX5 FGFR1 LAMA3 PRCC IL27 HDAC6 ZFP36 BCL3 MLIP STING1 RNF20 DGKH MMP1 TP53 PGF GAST IL1R2 PTGS1 BMP2 ZBED6 BMPR1A RUNX3 MAFF CD9 ANP32A ITGAM MPL STK38 S100A9 ITGB4 TFEB CRADD DLL1 MEP1A F3 SIN3A LPAR1 NF1 PSG1 CYBA HDC NSD2 MAP2K4 CENPX ISL1 CLCN5 PGR FFAR4 BTRC TRAF7 CEBPB POU5F1 L3MBTL1 NFKBIB CASP10 TFAP2C EMP2 SELPLG HSPA9 ENC1 DOK2 ALOX5 NR1I3 ERN1 PRKAA1 TAC4 VIP OSM WNT7B FOXA1 TRIM28 IL1RAPL1 GNAT1 PLAT POU2F1 RTN4 DHCR7 SCARB2 IL18BP DAPK1 CAV1 COMMD1 CSNK1E ZMPSTE24 SHH HNRNPU WWOX LDLRAP1 TNFRSF18 ICAM1 FBN1 CDK7 KAT2A PDX1 NCOA3 HNF1B TXNDC2 ACKR1 GLI1 GPR32 MEOX2 ARNT OTX2 ERVW-1 CD22 S100A10 IGFBP7 PRLH GRAMD4 THBS1 ADAM15 IRX1 CDK11B TNFSF10 CRY1 MED1 GPX4 UHMK1 TRIM24 HR PF4 TLR1 KLF10 ETV3 S100A7 AVP KSR2 A2M MAPT DOCK8 MMP9 RELB TNC PLCD4 LTB4R2 SOX1 ADRB1 TFDP1 LPAR2 EGFR RPS14 CLU GNA13 NREP SERPINB3 ITGB1 CD44 GNAQ PPIF SEMA4A PPRC1 NFKB2 MAFK SERPINF1 SATB1 PRKCI OGA EED EGLN1 SOCS6 CRY2 PRKCB TNFAIP8 ZFYVE16 BGN SYVN1 FOXA2 THRB TCF3 HOXB13 SIRT6 PLXND1 ETS1 ERBB4 TSC22D3 SMAD2 LRP6 GPS2 DUSP4 HNRNPA1 CAVIN1 IFNA2 ADIPOQ TAF1 XBP1 IL1RN TNFAIP3 GNG2 CCL15 TNFRSF13C PRDM1 WNT1 CDKN2A SFTPA1 CD72 GNA12 SMAD4 GMNN CLOCK NIBAN2 PRKAA2 NR3C2 HOXB5 TNFRSF1A MLLT3 PARP1 VTN FYN GAK HAMP NCOA1 ESR2 KCNJ9 RALA CD86 TNFRSF25 COL18A1 GAS6 CXCL12 ENO1 HOXA5 PRKAG3 FGF8 COL17A1 CDH4 ECSIT SNW1 MGAT5 IRAK4 CD36 FCGR2A CNMD SAMSN1 FGF4 TLR4 IPMK CDC73 TF IL7R SASH1 FZD8 PYCARD ITGA3 COL4A3 PTGES3 RAB10 WWP2 WWTR1 TNF LAT2 PIK3CA DACH1 RNASEH2A BMP10 MARCO AKAP10 WASHC1 RBM8A MAPK7 MYC ATM KLF5 AGTR1 CAT PTGER2 EDNRB VRK1 CDK9 AKT1 TLR2 SP3 SLC9A1 FASLG SP100 NFE2L3 POU4F1 TNFRSF10B LGALS4 NELFB RBM14 DDR1 THPO MAZ HTATIP2 BAG4 MPO FOXO4 PLAUR SRSF3 RIPK1 ANXA2 TNS4 PPP2R3A PARP9 HSPA5 NPPB PLAA SETDB1 APC TNFSF12 BID FGF7 AIF1 SOCS3 SUZ12 NOX4 SMAD5 DDIT3 C5 INHA CRP TPSD1 HFE TAF7L MXI1 TERT GRP NOD2 LIMA1 ITGA2 BAG1 PDGFB TLR5 IGF1 ABCC8 TAB1 FOXP3 PTPN6 FANCC DERL1 KAT5 IL5 PELI2 SIGIRR LPAR5 RNF187 CDK5R1 YWHAE GMFG MED25 ADRA1B GFI1 LGMN IRS1 PLCE1 IL2 ATN1 B4GALNT1 CAMP FBXO42 CDC45 MAP3K14 EPHB4 PIP5K1A CCN2 TXN RHOJ PBK AREG SOX9 RCOR1 IL10RA NFE2L2 RPS6KA3 IL18 WT1 CXCL8 PLEC TNFRSF11B NFKBIE HOXD3 PRKCD ANXA1 CSF2 ACP1 IFNG IL31 GLIS2 RSPO1 PFKFB3 PCDH11Y KRT5 HES6 E2F5 GNLY NAA30 GAB2 CHMP6 PIM1 C1QTNF1 PLA2G10 FH IKBKE ADRA1D TOP2A TGFB1 TNFSF9 CD24 HCK RB1CC1 TSC22D1 TREM1 PDGFRA KLF14 TRIM38 TGFB2 HNF4A STAM2 TRIM21 ARNT2 ADORA2B FOSL1 TBK1 TANK INSR ZBTB7A PTX3 IL3 EDEM1 HLTF THEM4 SPTAN1 A4GALT PRDM16 IL1B REL MGAT3 UFD1 KRAS FPR1 SCARB1 TREM2 STUB1 NYX CYP2R1 RSL1D1 BTK SP1 RAMP1 APBB1 IL17F JUP IRAK3 FAS LPAR3 CNR1 AGT SART1 NAA10 PRTN3 FOS NOS3 SMPD1 ASH1L FMR1 PROC SMAD7 ATAD2 BMP6 ZNF410 IL17RA STX2 NFATC2 PIK3R1 VIM HOXC6 FOXM1 TUT4 IRF4 DHX15 TNFRSF12A PRKCE ATP9A GBA1 TNKS IFNB1 STK11 EREG IL4 IL36G PAM HS6ST1 NFATC1 NUMB ROCK2 F10 TGFBR1 ARHGDIB STK16 ZNF217 NPLOC4 SENP6 ACTN4 TET2 TRAF2 CNGA2 ETV5 CTSK CD40LG HIF3A PSMD14 CEACAM5 PLN IL6R KNG1 MAPK3 HRAS NRAS PCGF2 JUNB PSEN1 SLN GHR XDH TLR9 PLA2G2A C5AR1 SIRT1 NOTCH3 INS HDGF JARID2 SPHK1 DNMT1 KCNIP3 EFEMP1 PTPA NRN1 BDNF CDKN3 GPBP1 ATF3 ARRB1 PIAS2 DCAF1 AHSG ELAVL1 AFAP1L2 AKT2 NUMBL SOX2 PLG CSDE1 ZNF224 EIF4E2 STAT3 CCL1 MXD3 PLA2G4A SERPINE1 SKI MITF E2F2 ABL1 CCND1 IL4I1 CHI3L1 EGF TOLLIP PPARD IL17A JAK2 CTCF TOR2A IRAK2 EPAS1 MXD4 FADD INHBA SP4 CDKN1A MSTN MAP3K7 NOG AIMP1 TGM2 HSD11B1 MSC CYB5R4 PPP1R15A SH3GLB2 CAMK4 SFTPA2 ACVRL1 CTTN ACVR1C CST5 GLI2 MAVS CYP4F2 FERMT3 CEBPG FOXO3 SNCA P2RY2 PLCG1 F2 DUSP1 H3C14 MAPKAPK2 SOCS1 ADAMTS9 HCAR2 MAP3K8 KCNJ5 IRS2 CARM1 NEUROG1 PDGFC PAF1 SLAMF1 HNF1A IRF2 NDRG1 TEK NAMPT CREM PPBP BRMS1 SCD PPARGC1A CNTF TGFB3 GRB2 SYK RSPO3 ID3 DUSP2 ARRB2 HOXA13 NDFIP1 RNH1 LGALS3 HOXB4 MUC2 RETNLB MVP APOE PRDX2 GRID2 ACSL5 EIF3I GSTZ1 IGF1R ELANE MYB JUN TMPRSS4 NCOR2 PIM3 CD300LF ADAMTS5 NEURL1 XRN2 DNMT3B MED26 MBP SELENOS TNIP3 NTRK2 ANXA7 S1PR2 IFI16 HBEGF RET AQP11 CCL4 JAG2 APP BSG TFAP4 FCER1G ADA MED21 SRC BIRC2 OSTN CP PTGS2 RLIM SLC25A33 NGF FREM1 BCL6 DUOX1 STIM1 SNX1 MAP7 PPARA NKRF OPRM1 FBXW7 RAPGEF1 EEF2K PDLIM2 ZEB1 HNRNPA2B1 ADAM17 ITIH4 FCN1 HIC1 PAX4 EIF4E RBPJ DVL1 JUND ZBTB16 RIGI LPA PAX7 MSR1 HLX PADI2 TIRAP INHBB EOMES IRF1 CSK NPC2 MAP3K5 PKM TAF4 SUPT16H IL11 NFIL3 AKIRIN2 ARAP1 NTN1 TNFSF11 TFR2 SIGLEC7 ISX IL36A MED7 LHX2 MAPK9 NCKAP1L AR TMSB4X TIMP3 PURB MIF LEF1 PRKN SMARCA4 PRKCA IGF2 GAL3ST1 EBF1 BPTF NCAM1 ITGA4 DDT RXRA TP73 GDF15 OLR1 SOS1 RPL15 VHL HGF S100A6 CXCL13 PSMB9 VCAN SGPP1 ASS1 STK40 PRLR HNRNPK HDAC3 CYP2E1 S1PR1 PTGER4 PROK1 PLAG1 LYN HSPA6 CHD7 ATF2 PPP2R5A PIM2 DPP3 CDKN1B RPA2 EZH2 MYOCD SS18 LY6K MAPK12 SIGLEC9 F2R BCL10 ACVR1B PRC1 IFNAR1 VAX2 CCN5 SSRP1 ING2 ITGB6 IRAK1BP1 NRCAM TP63 VEGFA MYOD1 LRRC4C FOXQ1 PIK3CG MAP2K1 FOXO6 TMEM9B POU3F4 FOXG1 ST8SIA1 H1-3 VRK2 HDAC1 IL33R TYMP FCMR PRG3 LONP1 ERBB3 MAPK14 ACOD1 RELA ASCL1 LRPAP1 OAS1 MATK PRDM2 IL32 ADORA3 CLDN2 TGIF1 NSMCE3 ACE2 BRCA1 RUNX1 SMARCA2 TAF9 MUC1 TGFA PAEP PDCD4 SMAD1 MYCN ABCB4 MTA1 C3AR1 NHERF1 OPN4 FBLIM1 CNBP PELP1 VPS25 GSTA4 WNT5A DNAJA3 FGF2 NPSR1 MYH9 ERG ALB CREBBP MAP3K3 NRG1 IL26 NFYB WNT3A SND1 NAB2 CITED2 MACROH2A1 ANGPT2 GRN IL24 TCHP TRIM33 SMAD6 BCAN AMD1 TFF1 RPL21 MTOR CACNA1A DMD F2RL1 CGA MAP2K2 BICC1 RGS3 TRAF6 LIF PSMB10 IL2RB FOXO1 KIF3A CREB1 KCNJ6 NFYA FKRP YWHAZ SENP5 YES1 LYL1 PLA2G5 ERBB2 ZNF451 IL20RA BMPR1B NFKBIA SOCS5 NEK6 SLC25A5 HSD17B14 PPARG BCKDHA CACNA1C SIN3B AHR RNF111 NDN RPRD1B C3 LTBP4 MAP3K11 PRKCZ TACR1 ATF6 PSMB8 TNFRSF6B HBB E2F3 LGALS1 CRTC1 KDR VCP DRD2 STAT6 IKZF1 STAT1 IL10 RPS6KA5 CTNNB1 ZGPAT FOXF1 TFRC PTHLH NOX1 CCL2 TXNIP BMPR2 HMGB1 SIRPA CTSB MAP2K7 SOD2 IRAK1 MAP3K20 LCN2 PTPN3 ENG MAPK8 SRSF5 SH3KBP1 NR3C1 BRAF PRDM5 STAT4 RARG SLC9A6 BPI CBL LY6E TNFSF13B LILRB3 ACSL4 BTC EZR DAXX SERPINA1 RAMAC MAP2K3 LRP1 IL6 VAV1 GDF2 IL17C SPDEF EHF TLR10 FST PDGFD BCAS3 S100A8 KLF6 NFIB TBC1D23 TLR3 TLR8 PTGES FLI1 CSF2RB FGF21 GCA LIPG AGER TPSG1 IL1RAP ANGPT1 STAM REV1 PTAFR UCN2 CBX4 SLC22A3 MYBL2 THRA HIF1A ELAVL2 DCN MAPK8IP1 SMO CSNK2B KPNB1 ENPP2 EDN2 SDF4 CD14 SOAT1 SERPINA4 LPIN2 CSF1 BCL2 IL36RN CCN1 PRL RETN AMBP THY1 FGFR4 HOXB7 EEF1A1 TPST1 PIAS4 DYNLRB1 BMP4 LTB4R IGFBP2 HOXA10 ST14 IRX5 NR4A2 GDF9 ENTPD1 SCN1B MAP3K1 RLN2 RHOA KITLG EDN3 TFE3 RBMS3 ZNF300 SMARCD1 HPSE ADCY7 FSTL1 POR UCN3 CDK5 EGR1 S100A12 FGFR2 IL7 TOX DICER1 GNAI3 EPHX2 STAMBP FABP5 CNTFR FOXL2 BMP7 HSPB2 HSPH1 NCOA5 HMGA2 KMT5A IARS1 CBR1 NME2 ADRB3 HSPB6 PRKD1 PPP2R5C MKNK1 NFASC MYD88 GCG MEMO1 FAT1 TGFBR2 NRF1 RARA MAPK13 TRAF3 OMG LHX1 SST ZNF613 BUD23 PRKD2 CNR2 EPHB1 NKX2-1 MAPK1 CRIP2 TLR7 NPM1 CCNT1 SH2D3C WIF1 KLF4 ELN TFEC LY96 CD40 PML CD3E LEP SALL1 ELL IL13 MYH10 PLD1 GPC1 CPEB3 FLCN TRPV1 NOS2 NKX2-3 IFNGR2 CYLD ADIPOR1 LIPE MTSS1 GSTM1 WDTC1 NOD1 HSPG2 RUNX2 EDNRA PIK3C2A PER2 KAT6B LTA SHANK3 BIRC3 AZGP1 PDE3B PRNP CLEC7A ADGRG1 TFAP2A SIM1 CALCA RAC1 STAT2 GPC3 ZBTB14 HMG20B IFNLR1 ERC1 TCF7L2 PKNOX1 GNA14 SLC39A4 FXYD5 CRH PTEN SOX3 IRF6 USF1 SNAI1 SRA1 TNPO2 MET CDH1 PNPT1 CIDEC CD38 LPL CHUK TIA1 HSPB8 PTGER1 STAP2 JAK1 SDCBP PER1 TTC7A GRIP1 CXCR4 IL9R BRD2 STRAP NFKB1 CCL11 ATP7A KIT HS6ST2 PARD3 NUCB2 PLCG2 GLIPR1 PACSIN2 PDK4 TFAM IL18RAP ITGA6 IKBKG NR1H3 TSLP ADCYAP1 MOS IRF3 HAO1 GDF10 TRADD MFAP2 PELI1 PROS1 GNRH1 ZMIZ1 SCT MAP2K5 CD28 PTPRJ NLRC3 ZFP57 RNASE1 IL33 NEDD9 SELP TPM3 GRHL2 KL RORA GLRX DEGS1 PRDX6 POMC FPR2 CCL3 ITGB2 MMP8 MAP2K6 CYSLTR2 IL25 ADORA2A SMURF2 PTH GLDN EDN1 MAFG TYROBP IGK PRKCQ MTPN BRD4

Column: iovs-62-4-1_s012.xlsx-TGFB_TNFA_overlap_5_ng-2000-2017_QIAGEN_All_rights_reserved
Caption: Details about the primary antibodies and the dilutions that were used are given in **Supplementary Table S2**  Supplement 12
Genes (1298): IRF4 CYP4F2 SIRT1 ACOX1 RPS20 RETN PSMB9 CLDN2 LY6E BMPR2 SCARB1 WNT7B STAT1 CRY1 TAF9 FGF21 PRKN MOS S1PR2 TRIM28 KCNIP3 SMAD1 KLF14 KRAS KNG1 DUOX1 TEK TLR5 FOXO3 TAF4B EED ZMIZ1 NCOA1 LILRA2 PLAU CEBPD IL31 INHA ACKR1 TSC22D1 PTGER2 PRKCQ GNAI3 LILRB3 TYMP ITGB3 SGPP2 PAX7 IL36G NOTCH1 KLF6 SETDB1 IFI16 LRRC4C TRIM24 RARG OGA TICAM1 GAK NR1H2 TRADD PRDX2 VTN NR3C1 KAT6B VRK2 NFKBIE WT1 FOXM1 IPMK SAMSN1 CAT THEM4 CDH1 IL2 OAS1 ID2 JUN PLD1 GNB3 PRDM16 SENP6 EP300 BCAN CREBBP NEUROG1 LBP CD24 KLF2 SLC25A33 MAPK10 BMP15 SMARCE1 HSPG2 PTX3 MET IRF3 SLC22A3 WWP2 XIAP RPSA TIRAP CLU LPL TRIM38 TF TNFSF12 LHX1 SPIB VHL MVP RB1CC1 LRP1 CEACAM1 SMAD3 AGER RPS6KA5 NCOA3 EIF4EBP1 LGALS3 ZFP57 TSLP MIF THRA CDC45 XRCC5 TLR2 FGF1 HSPB6 PRG3 C1QA SNAI1 MMP14 POU4F1 MAPK9 IL1RAP HSD11B1 FOXL2 F7 TFR2 IKZF1 PTPN2 HSPA6 MGAT5 IFNLR1 ACOD1 NFKB1 IL32 LHX2 TFAP2C IL4I1 ZFP36 S100A7 FCGR2A CST5 OMG UCN2 CSK MSR1 HDC PRCC BMX AHSG MYOD1 MAPK1 HOXB5 CXCL8 GHR STRAP INSR TERT ZEB1 ESR1 NFATC3 EIF2AK4 HTT SYK RNASEH2A CD9 ATP8A2 MSTN TYROBP EDN3 FOXO1 EZR FFAR4 PSMB10 S1PR1 ERC1 PFKFB3 LAT2 ELAVL1 COL18A1 SART1 TNFRSF25 RUNX1 NFKBIB MEP1A ADA USF1 HOXB13 CLEC7A KMT5A OSTN RIGI PTGS2 EHMT2 ANGPT1 GH1 PRKD2 GLI2 TDO2 KCNJ9 VCP SOD1 PIKFYVE PRKCB SERPINA1 FAT1 MAP3K1 CDK1 PRLR FGF8 PTH CRY2 IL1RN NCOR2 CGA MXI1 ADIPOQ APC SOX9 RPS6KA3 VIP SOCS5 TGFBR2 GAB2 NUMB ADRA1B LGALS4 SPTAN1 TOX TP73 NME2 FCN1 S100A8 MAP3K3 CD44 ADORA2A HNRNPU CCN1 KIF3A WASHC1 GDF10 HNRNPA1 ESR2 NOS2 LAMA1 RAC1 CENPX TET2 GRID2 HNF1B KLF4 PLAUR PTGES TFF1 IFNL1 FGFR2 SELPLG PLCG1 VIM CHUK ABCC8 LPAR1 GNAQ IL24 SLAMF1 FOXO4 CUZD1 DDB2 NCKAP1L GRN NOS3 FKRP LRPAP1 IL36R BMP6 EBF1 PTPA CDKN1A IL22 LIPE NFATC1 PRTN3 BRD4 HOXD3 DRD2 NFYA LYL1 TP63 C5 ANXA2 INHBB AR RTN4 NFE2L3 INHBA CD22 ITGA3 ARRB2 PLA2G2F SST THBS1 DGCR8 CDKN3 ADRB1 STAMBP RPL15 RNF111 ZNF580 TNFRSF11B ZBTB16 VAV1 MSC S100A10 RARB LPAR5 E2F5 PIP5K1A PYCARD SPDEF ADCYAP1 A4GALT HMGB1 CSF1 SH3KBP1 FANCC NEDD9 RHOC UXT ZMPSTE24 TLR8 ASCL1 BMP4 IL1R1 CRTC1 AQP11 PIK3R1 SPARC STUB1 FSTL1 JUNB KLF10 HDAC2 IGFBP5 PIK3C2A SKI HOXA13 CXCL12 TCF3 FSHB STAT2 DAXX PIAS4 GDNF SIRT6 ARNT MMP8 ECSIT CFLAR BIRC3 CCL1 ADCY7 TLR1 TNPO2 HSPA5 PGF MTSS1 NHERF1 YES1 IL27 EGLN1 RUNX2 RIPK1 NYX SUZ12 IL18 CRIP2 OPN4 ETS1 TGFB1 ATP7A DDT MYH9 CYP2R1 HIF3A NFIL3 CCL2 RHOB ERVW-1 CEBPG CDKN2A CAVIN1 MYOCD CTSB ITGB4 IL9R HRAS IL1R2 CTSK ST8SIA1 ABCB4 MAP2K3 TGIF1 IL1B APBB1 EPHX2 ITGA4 CTNNB1 TGFBR1 SIM1 MAPK14 C5AR1 HS6ST2 LTBP4 ASH1L GPR32 ADAMTS9 ATG7 NOD1 SLC25A13 CDX2 SP4 UBE2I GLI1 TMPRSS4 FBLIM1 ARNT2 NUCB2 TGM2 CCL5 ACSL4 PDE3B RET SP3 HSP90AA1 TNFAIP3 BCL6 ZDHHC7 ACVR1B UHMK1 TFEC PRKCD PNPT1 TFE3 CD40 TNFRSF10B ZNF217 ATF4 CFTR NOSIP FOS CCL21 SERPINE1 STK11 CRP RNF187 GNRH1 ADORA3 RBCK1 ANGPT2 TSC22D3 ATN1 GSTZ1 LIF GAST SEMA4A MAP2K2 MMP9 ENPP2 F2RL1 EREG MED7 FNDC5 ING2 ITGB2 EOMES COL17A1 GSTM1 CKS1B DNAJA3 CCL3 BTRC TRIM71 RBM14 IL15 PDGFRA IL25 H3C14 MFAP2 FOXP3 NPM1 NRG1 MTOR POMC ADAMTS5 PLXND1 ETV5 WWTR1 C3AR1 FOXA1 IL10RA SREBF1 KLF5 TTC7A SOX3 PLG CHD4 ANXA1 ENO1 HNF1A MAPK11 PTPN6 FBXW7 TIA1 HDAC1 RAPGEF1 MAPK8IP1 ACKR3 PROK1 TAL1 ENG CD40LG STAM ERBB3 TNFRSF12A UFD1 CYP1A1 PER2 MXD4 RORA PLCG2 KCNJ6 HOXC6 RCAN1 LEF1 SH3GLB2 ZNF300 PLA2G4A PACSIN2 IL6 IKBKE CBX4 HLX GATA1 AIF1 ZYX CHD7 RELB PBK FZD8 TAF1 FXYD5 ZBTB14 NRN1 TRAF1 PLCD4 OSM DMD PCGF2 PTPN11 IRF6 MECOM FGF7 SIGLEC7 FAS PTPRJ TNIP3 TNFRSF1B PRKAA1 GAL3ST1 ATF6 NCAM1 PPM1L TMEM9B E2F3 GPC3 TWIST1 CD14 TXNIP PSG1 NFE2L2 TLR10 CITED2 PADI2 CEBPB FN1 IRX5 CDC73 CDKN1B USP36 AKIRIN2 ERG DACH1 SGPP1 WNT3A BRMS1 PLCE1 TRIM21 STK40 IRAK4 PKNOX1 DDIT3 NELFB CD28 S100A6 LTA BICC1 MAPK3 IKBKB NUMBL FASLG TXNDC2 BMPR1B NF1 STING1 NPC1 BTK LPAR2 MYC ADAM12 TFRC WNT5A CNGA2 EGFR DVL1 TBX2 TGFA DGKH SLC9A1 FLCN EIF2AK3 BPI RBL1 ADGRG1 SS18 TBC1D23 IL2RB ERBB2 NT5E CD3E MAFB MED1 BTC TLR4 IL3 RBMS3 PDGFD MAP2K7 ADAM17 UCN3 TPSD1 TANK RELA ADAM15 ITGAV PARP9 IFNG GCG SERPINA4 TLR9 NAMPT SMC3 NLRP3 HAMP YAP1 IMPACT PRLH SOD2 TAC1 WASF1 PBX2 PLAG1 PAEP PRKAA2 SMARCA4 BUD23 CBR1 RNF20 ISL1 HTATIP2 RPL21 CCL15 PDCD4 TPST1 HCAR2 PRNP RLN2 MAPKAPK2 IL11 TNFRSF1A A2M FASN ICAM1 S100A12 NAB2 HSPB8 PELI1 RCOR1 ZBED6 IL26 PPP2R5C RHOJ MFN2 CYBA PROC MPL CSF2RB REV1 MACROH2A1 PPIF PARP1 DNMT3A PAX4 PIK3CA BCL3 MGAT3 CIP2A PTN LCN2 NKX2-3 STIM1 ERBB4 EDN1 EDNRA KSR2 PIM1 MAP2K4 PPP1R15A HPSE FCER1G CBX3 PROS1 NKX2-1 IL1A SRC TGFB3 HMOX1 MAPT NGF ATF3 SMO CRADD RASSF1 ATP9A TNFSF13B GPD1 NFATC2 NDFIP1 SMAD5 GRHL2 MAP2K6 IL36RN SIRPA ALOX5 MTA1 IL18RAP YWHAZ TNFSF10 CALCA FGFR4 RAMP1 STAT6 THY1 IRF1 CACNA1A APOE PPARD MAVS CEACAM5 TNS4 CCN5 ITGA2 TNFSF13 SMAD4 PLIN5 CNBP HUNK PIN1 RBMS1 CLCN5 FOSL1 MED21 BDNF CCL4 CDK5 DPP3 PIM3 HNRNPK ADORA2B TRAF6 GRIP1 CCND1 PARD3 FGFR1 GRAMD4 ACVR1C EZH2 AVP JUP ID3 CHI3L1 AMBP CYSLTR2 TCHP ARRB1 PIK3CG IFNA2 VAX2 KL MAPK8 TNFSF14 PTEN POU2F1 AREG NOD2 IL7R MEMO1 CP ALB SOCS1 MUC1 PGR BMPR1A SLC2A1 BIRC2 THPO PTP4A3 RAF1 GMFG MITF NOG NR3C2 EIF3I SLC9A6 CCN2 ACVRL1 POU5F1 MAP7 SOX2 PDK4 HBEGF RYR3 EPAS1 VPS25 SOX4 NCF4 FPR1 CDK11B XRN2 JAG2 GSK3B CCNT1 IL4 SALL1 FOXF1 NPLOC4 PSMB8 RSL1D1 ROCK2 PDX1 HOXA10 GNA15 SAMD4B AGXT IGK PLN CDK9 GLIS2 IRAK1BP1 HCK FOXA2 SPHK2 MYCN SRSF3 IL18BP SLC25A5 CIDEC MAP3K20 ENC1 CHMP6 SLC2A12 IL1RAPL1 TREM2 SND1 NFASC EPHB4 TNFRSF18 LRP6 F2 FH LONP1 PDPK1 PPP2CA ATM ZNF224 HNF4A CNR2 NDRG1 SOS1 TP53 MAP3K11 MTPN PKM TFDP1 YY1 GRP TACR1 NDN AIMP1 KIT PPBP FLI1 PTAFR SQSTM1 SP1 CSF2 IRAK2 TAS1R3 MMP12 IL17F IRF2 MYOC ARHGDIB SGK1 PTCH2 CLOCK KPNB1 ACTN4 PIM2 WDTC1 SSRP1 GPBP1 MAP2K1 LIPG ADRA1A HR NLRP12 EDN2 GDF2 STAT4 ERN1 STAM2 XDH MYD88 IL5 TIMP3 PTGS1 DEGS1 L3MBTL1 SNCA MYH10 BCAS3 FCMR TCF4 RB1 FOXG1 PPP2R3A GDF15 BRCA1 NCOA2 TAC4 MUC2 IRS2 SELP TAF4 DLK1 SUPT16H DCN CNR1 EGF PAX3 NEFL GNB1 JUND POU2F2 RARA AKAP10 IFNB1 ACE2 BID TRAF2 MEOX2 AMD1 CCL11 NUPR1 GLIPR1 NFKBIA PPP2R5A SMAD6 AFAP1L2 SFTPA2 ZNF613 DICER1 CDK7 PRC1 AGT PDGFB IL6R LYN STAT3 ENTPD1 RETNLB MMP2 BMP2 FOXQ1 JAM2 MKNK1 JAK1 PELP1 HDAC4 HDAC6 KCNJ5 OPRM1 MARCO IL7 KDR SHANK3 HSPA9 IL17A ACP1 SPHK1 NRAS SRF EPHB1 PTGER1 NREP CYLD NAA10 GNA14 TOLLIP BCL10 IRS1 LPAR3 GNA13 IGFBP7 OTX2 BGN KDM5B CAMP RHO PTHLH PAM HS6ST1 PRKCA FGF4 RALA JARID2 CREB1 PPRC1 SPON2 TNFSF11 CDK5R1 TSC2 SENP5 JAG1 MAPK7 TLR3 STK16 SNW1 TNFRSF6B GNA12 NSD2 LPIN2 LPA TNFRSF8 CSF3 MBP AKT2 DEPDC1 IFNGR1 SMAD2 DUSP1 NPSR1 SERPINF1 ELF3 SMURF2 JAK2 POLR2A ATF2 RAMAC TLR6 SKIL HSPB2 IGF2 PRDM1 TFAP4 IKBKG IL19 IL17RA PPP3CA CACNA1C GNAT1 IL13 CBL RBPJ CREM CNMD RHOA ZFYVE16 FMR1 MECP2 S100A9 BCL2 WWOX GABBR1 HLTF IL36A NTRK2 THRB ITGB1 BRD2 SIGIRR PF4 LIMA1 IL33 SFTPA1 FYN ADRB3 WNT1 NEK6 KAT5 NPPB RIPK2 TRPV1 IL17C FADD BMP7 EIF4E2 SH2D3C MAP3K7 CD36 AGTR1 NFIB IGF1 SOX1 FST MYB ELANE LY96 ACSL5 TNF FPR2 NOX4 TGFB2 KIF26B GDF9 HIC1 SHH PLAA COMMD1 RPA2 MLLT3 SPP1 IL9 PTGES3 TNFSF9 ZGPAT PRDX6 CRH DNMT3B CYB5R4 TNFRSF13C NSMCE3 SPTLC2 PRKCE SOCS3 HDAC3 HEY2 GLRX ARAP1 UCP1 E2F2 SIN3A BAG1 IFNAR1 HDAC7 RSPO3 PKD1 TBK1 PRKCZ HGF FBXO42 CXCR4 F3 SELENOS TMSB4X HOXB4 NR1H3 PRKAG3 NQO2 ADAM10 FGF2 RPRD1B HIPK2 BSG ANXA7 TCF7L2 CPEB1 ITGA6 IRAK3 TAB1 GMNN PRKCI MYBL2 EIF4E SDCBP P2RY2 AHR TFAP2A GPC1 NOTCH3 FABP5 TRAF3 PML C3 VCAN SCD FOXA3 TXN APP HBB REL AKT1 CLEC5A EHF DYNLRB1 HOXA3 CAMK4 TPM3 PRDM2 RLIM TNC ADRA1D TUT4 PIAS2 COL4A3 BMP10 PSEN1 CASP10 F2R TRIM33 MAP3K14 ING4 HSPB3 INS BTG3 SMAD7 ITGB6 STX2 MAPK13 RUNX3 GFI1 NOX1 MPZ HOXB7 PELI2 CTTN ITGAM KITLG VEGFA SIGLEC9 PTGER4 HIF1A PRDM5 TLR7 PPARG TREM1 ZBTB7A GBA1 PDLIM2 EGR1 PLA2G5 DHX9 RRP1B SYVN1 EIF2AK2 PLA2G10 F10 MAP3K8 HFE PLA2G2A NFKB2 CSDE1 PRL ITIH4 IL33R

Column: iovs-62-4-1_s012.xlsx-TGFB_TNFA_overlap_10_ng-2000-2017_QIAGEN_All_rights_reserved
Caption: Details about the primary antibodies and the dilutions that were used are given in **Supplementary Table S2**  Supplement 12
Genes (1318): IL2RB MAP2K1 MYH10 HFE BRCA1 THY1 PTGS1 TBX2 INPP5D CDH4 ADCYAP1 MSC CD86 CAV1 ELANE SMARCA2 PRKCB EIF4E2 AR GPD1 SENP5 PSMD10 SND1 OAS1 LTA OTX1 AREG LRP1 BUD23 HGF IL36G AHR HBB LTBP4 FANCC PLD1 RPL21 FPR2 BRD4 POU5F1 RETN FBXO42 TAF4 FOXA1 MAPK8 SMAD5 MAPT F2R SUPT16H KCNJ5 PTX3 IFNAR1 MAPK14 PFKFB3 CYP4F2 CCNT1 SMAD7 MYH9 LEF1 EIF2AK2 IL10RA TYRP1 CDK9 TLR3 IL4 GRP NOS2 PRKAA2 MYC CCL1 WASF1 HSPA6 IL36R MYOCD FOXQ1 ADAM10 IL25 HDAC4 CBL TLR10 SEMA4A SMARCD1 KIT C1QA ITGA2 SP1 NHERF1 ITGA3 KLF4 TLR8 DEGS1 PRTN3 CEBPA EPHB1 ZDHHC7 KLF2 F2RL1 ITGB1 MEOX2 ASXL1 DICER1 ARNT TPST1 MUC2 LPAR3 CRIP2 RHOC TBC1D23 CD36 APBB1 PKNOX1 CD9 POR MECOM EGF PKD1 CHMP6 MAPK1 CALCA ZNF217 IL18BP HSPB8 ELAVL2 PLG CD24 GDF15 TMSB4X SIM1 AFP NFATC2 MET SLC22A3 HSPB3 PRC1 ATP9A PIK3R1 STUB1 PF4 CYBA VIM CYSLTR2 FXYD5 FOXO1 IRAK1BP1 PTHLH IMPACT HIF1A USP36 PLAUR MAP2K4 BMP7 CXCL8 LILRA2 SOD1 LPA SLC9A1 PLXND1 MMP9 ERN1 RET PRLR ZNF410 RAPGEF1 CSF1 LHX2 FZD8 PPP2CA ADAMTS9 GSTZ1 TAS1R3 ITGB3 GAS6 ERC1 CAMP THBS1 MEF2C A4GALT APC LGALS4 MEMO1 LPAR1 TIMP3 ELN GRID2 SIRT6 CCL21 ZBED6 POU4F1 ZNF224 EGLN1 BTK SPARC UCN3 SOX4 MYB STAM2 KIF3A S100A10 OVGP1 BICC1 ATM ADAMTS5 NT5E ADORA3 GNA13 MOS IFNLR1 RBCK1 PRDX6 ICAM1 MAX ESR1 ITGB4 IL9 TRAF2 PRKAA1 FN1 RLIM CEBPD LY6K DUOX1 CELA1 PRKCA CEBPB OTX2 IGFBP7 TCF7L2 WWOX LRP6 ADRA1B TNFSF9 RELA MSR1 PIK3C2A SIRT1 MAPK13 AKIRIN2 CLOCK TOX CREM PTPRJ MC1R PRDX2 JUND ADAM17 ING2 TP63 NFKBIE IL1RAPL1 SRSF3 HDAC6 ELP1 THRA RBM14 NFIL3 ABCC8 TXNIP HTRA1 MYOC ELK1 SFTPA2 EDN2 TGFBR2 NGF TFF1 RETNLB AMD1 PPBP DUSP1 MACROH2A1 GDF10 CYP2R1 GNRH1 ERG ENTPD1 SUMO3 IRF2 TET2 CTSB LPL UCP1 HTATIP2 MAPK9 PCGF2 CGA GSK3B FOXA3 STAT4 HUNK IRAK4 RBMS1 PHB2 PSG1 SERPINA1 SHH EIF2AK3 MYCN NPLOC4 SETDB1 IFNG EDNRB IL7R GDF2 PLN RUNX2 FGF4 SLC25A5 FH ZFP36 SERPINA4 FASLG CSDE1 FYN SMPD1 HIF3A PROC PRKG1 FOXA2 LAT2 RB1 NRG1 GRAMD4 EIF4EBP1 ASXL2 IRX5 RSPO3 TNFRSF12A DUSP4 KCNJ9 TLR6 SLAMF1 MMP2 ETV5 PTGER4 CXCL13 TNFSF13B SMARCE1 NOX1 GPNMB HMGB1 DRD2 RHPN2 SNCA TUT4 PLA2G5 FGFR2 CEBPG LY6E HSPG2 ACP1 HOXD3 NR1H3 PPRC1 GNAI3 TPSD1 LY96 SMARCA4 RBMS3 ZYX ID3 PSMB8 CDH1 DGCR8 SOD2 PTPN1 RTN4 GRN CRADD PIAS2 IPMK IL19 ZMIZ1 NME2 SP3 VAX2 NFYB IGF2 PDE3B CAT SUZ12 NFATC1 CUZD1 DDIT3 FOXM1 ADAM19 IL1RN BRD2 MAPK11 UCN2 ZGPAT TRPV1 PELP1 PIK3CA FOXO3 CTTN PLA2G10 FOXO4 BMP10 SOS1 KLF5 CCL2 CREB1 ARHGAP26 PRDM5 GNAT1 CDC45 CSF2 PBK PSEN1 SLC25A13 GABBR1 SPP1 FMR1 CCN1 BTG3 C3AR1 SGPP1 STAT6 LPAR5 TLR9 HSPB2 ALOX5 F2 NUPR1 ZMPSTE24 ATP7A USF1 CCN5 IRAK2 GFI1 NRAS NF1 RPS20 GPS2 RPA2 MTPN BMX TTC7A CXCR4 DPP3 HSPA9 TPM3 KCNJ6 RPS6KA5 PTGES3 IL17RA COL4A3 AGTR1 TNC MED7 OMG HBEGF TSC2 MAP2K6 TNPO2 NOTCH1 MXD4 VAV1 THEM4 TREM2 PTGER1 HOXC6 MLLT3 SELENOS CNR1 FGF2 TNFRSF10B FSTL1 PPP1R15A NCF4 PTPA NPSR1 DGKH RIPK2 ACKR3 PACSIN2 LIPG SYK VAV2 INHA PRKCD NFKBIB NPPB THPO MAPK7 NOD1 ANTXR1 NKX3-1 ITGB6 MVP PDGFRA BDNF RUNX1 RHOA CD28 GBA1 FCMR KLF14 LRPAP1 ATP8A2 PRKCQ TRADD FASN RIGI NEUROG1 F3 PSMB10 ETV3 SDCBP COL18A1 VPS25 TNFSF12 BRMS1 PPP2R5C GLI1 ITGA4 SMAD4 BCL2 RNF187 NR5A2 BTRC MIF PLAG1 RLN2 SP4 IL27 BCL6 GPBP1 PIAS4 LGALS3 CDK5R1 RXRA LEP SFTPA1 CD40 OGA CHD7 RCOR1 AKAP10 S100A6 MSTN EPAS1 NOX4 PPARGC1A ABCC5 EIF4E TRA2B TRIM21 ING4 CHD4 BMPR2 RCAN1 TGFB2 DDB2 CYLD ATF2 OSTN UHMK1 COMMD1 LTB4R2 HNF4A INHBB IL5 IGFBP2 TGIF1 TNFAIP8 ABCB4 INHBA RAF1 PNPT1 ZFYVE16 SART1 VANGL2 GAL3ST1 TIA1 DVL1 MBP S1PR2 XRCC5 MAP7 PRDM1 KMT5A CCL3 TAL1 LPIN2 PRKCI INSR LAMA1 PPARG SRF FGF21 BCL10 SPIB AHSG NELFB GAK STAT3 SIGLEC9 MAFG MAP3K11 FADD WNT5A EGR1 MAP2K7 ACTN4 BSG EP300 MMP12 SIN3A UBE2I EOMES CNGA2 CDK5 CST5 PIN1 PRLH WWTR1 H3C14 PDCD4 DDT SPTLC2 SHC1 RAC1 ZBTB16 SMAD3 PAX4 HOXA10 GLI2 TMPRSS4 TAC1 ENO1 TRIM33 STRAP SPHK1 ERBB2 E2F1 RPL15 TLR4 STX2 HDAC3 SHANK3 TGFB3 VHL PRKN EZR ST8SIA1 ERVW-1 TNFSF11 LBP TERT E2F5 EIF3I ANGPT1 PRKCZ ADCY7 AGT STAT2 NKX2-3 FST PIM1 ZNF613 PELI1 GH1 CD3E PRDM16 JAK1 IL2 PPP3CA CLDN2 ELAVL1 CLU NR1I3 IL1A MAFF IRS1 KLF10 FGFR4 NAA10 ACKR1 IL1R1 ASH1L BIRC3 XRN2 NKX2-1 NFKBIA GDF9 TICAM1 AKT2 GCG MBD2 PLCG1 TRAF3 TFE3 AKAP11 TREM1 FLCN TNFRSF1A TNFRSF8 C5AR1 TFEC HSPB6 IRF4 KSR2 RARB FGFR1 TRIM71 XDH IL4I1 SOCS5 BSCL2 NYX BTC FSHB MED1 RHO FOSL1 ARRB1 PROS1 RARA CLEC5A REV1 TGFA FFAR4 MTSS1 SLC25A33 TAF9 AIF1 IRF6 PTGES ELF3 WNT3A SGPP2 JAK2 ZEB1 WDTC1 ATF3 FGF7 MYD88 RPSA BIRC2 SPON2 TFRC TAB1 CLEC7A CNMD CRTC1 PARP1 NOSIP IL26 FOXF1 F10 ALB RPRD1B ENC1 NFYA PAF1 JUN VEGFA IKBKE CENPX TPM2 ANXA2 MMP8 RBPJ SALL1 TP53 CYB5R4 WT1 FLI1 CITED2 STK40 CACNA1C SIGLEC7 AHI1 PRKD2 HCK L3MBTL1 TNFRSF14 CFTR TGM2 TNFRSF11B THRB SERPINE1 TMEM9B UFD1 ACSL4 P2RY2 GNA15 NR1H2 GAB2 E2F6 ZBTB14 RAMP1 BCAN BMP15 IL36RN STK11 KRAS MED25 ITGAM JAG2 NFATC3 HIC1 SYVN1 S100A7 SLC13A1 WNT1 GNAQ SMURF2 CBR1 ISL1 IFNA2 EIF2AK4 ARNT2 RARG ITGAV RNF111 GNB3 PML LYL1 SELP HNRNPK HPSE IL7 TNFRSF18 FCN1 SH2D3C RASSF1 PLIN5 REL TRAF1 DYNLRB1 BRAF PPP2R5A PLA2G2F VCP EGFR YWHAZ SEMA3A KL MAP3K3 EPHX2 VCAN UXT SNW1 BCL3 GNA12 TCHP PLCE1 PRL PLAU PDCD10 SOX1 ZNF300 IL17C JUP RAMAC S100A8 IKBKB PTAFR CNR2 CCL11 IL33 SPDEF HLX TRPV4 OPRM1 IKBKG NREP IRAK1 S100A12 MMP14 MCF2L MYOD1 CEACAM5 NUCB2 RPLP2 CDKN2A SOCS1 MAPK10 E2F2 NR3C1 SUMO2 SENP6 TSC22D1 CDKN3 CDC73 CXCL12 GNA14 MXI1 CFLAR PDGFB NDN ADRA1A SIRPA ATF6 NSD2 TDO2 SOX3 LCAT ACOD1 CRP TLR7 ACVRL1 PDK4 EDN3 AFAP1L2 HSPA5 ETS1 IL15 F7 NOX5 PLAT TNS4 GLRX HOXB4 PLA2G2A MARCO NSMCE3 CTSK CSF2RB NFIB MAP2K2 TLR1 ANXA1 PTEN CCN2 IL3 TYROBP PRKD1 TLR2 GPC3 FBXW7 STAMBP RALA TFAP2A BMP6 IGF1R PADI2 MAP3K14 PRDM2 HDAC10 PAM MKNK1 INS RELB SPHK2 HRAS ENPP2 CSK OPN4 SLC9A6 CDK11B SLC2A1 MAP3K7 HOXB13 MGAT5 ARHGDIB ERBB4 MAP3K8 IL17A SREBF1 WIF1 PRNP POU2F1 TRIM24 CDKN1A SOX9 ZBTB17 NOG RUNX3 AQP11 CAVIN1 HDAC2 KAT5 NEDD9 GRIP1 KNG1 HNRNPU SIGIRR SSRP1 PAX7 ADGRG1 CAMK4 PER2 TF STIM1 PDPK1 HNF1B LONP1 MPRIP SYNCRIP MUC1 SMO GMFG DNMT3A CIDEC FBN1 ID2 ARHGEF12 ARRB2 KCNIP3 HSD11B1 PLAA TAC4 EDNRA TNFRSF6B NDFIP1 MED21 GSTM1 ADAM15 GRHL2 CSNK2B IL18RAP MITF NLRP12 SKI EDN1 ADA PRCC SS18 TCF4 EBF1 TP73 TNFSF10 YAP1 GLIPR1 RPS6KA3 EHF IL32 RYR3 TANK BPI GAST PTGER2 AIMP1 LIPE TNIP3 CHI3L1 SNAI1 CNBP MGAT3 BGN WWP2 FBLIM1 DHX9 A2M PBX2 TIRAP MAPK3 KMT2A PTH YES1 NOTCH3 S100A9 IL11 ITGB2 DMD ADRB3 DACH1 IRF3 TXNDC2 STAM KPNB1 ATXN7 STAT1 ATG7 TYRO3 IL6 DUSP2 LIF JUNB ACVR1B ZNF580 BAG1 SAMSN1 KITLG IL1B NCKAP1L TFAP4 WNT7B NOS3 PIM2 LRRC4C LYN HTT TLR5 ERBB3 NFKB1 RSL1D1 SH3KBP1 IFI16 NOD2 ABL1 PIKFYVE FOXG1 ADIPOQ PNN STK16 ADORA2A RIPK1 ARAP1 HOXB7 FOXL2 CRY2 GPC1 HMOX1 IL1RAP CHUK XIAP MFAP2 CPEB1 SMAD1 CDKN1B TSLP E2F3 PKM NFE2L3 PELI2 CEACAM1 IL9R CD40LG SCD FNDC5 CD14 C5 MFN2 FKRP GAB1 RB1CC1 PSMB9 MAP2K3 TBK1 TOLLIP ADRA1D PGF FGF8 TFDP1 NFE2L2 EREG HS6ST2 CCM2 ATN1 NEK6 IL18 IL17F VTN ITIH4 MPL HOXB5 GPR32 C3 RNASEH2A TAF4B SCARB1 SAMD4B SPTAN1 SOX2 SH3GLB2 TCF3 AGER PLA2G4A ASCL1 NAMPT TNFRSF1B IKZF1 TYMP ROCK2 IL13 HOXA13 LPAR2 KAT6B LIMA1 ENG TSC22D3 PDGFD HLTF NFKB2 RHOB CTNNB1 NDRG1 AVP WASHC1 PTGS2 CCL15 IGK LCN2 SQSTM1 PRKAG3 EPHB4 HAMP MAZ KIF26B PIM3 EZH2 PDX1 ICMT GPX4 DCN GBP1 PAX3 NR3C2 CASP10 GMNN SLC2A12 TRIM28 PTN BMP4 IGFBP5 HDAC1 CBX4 POLR2A TFAP2C IL1R2 SOAT1 COL17A1 MEP1A HNRNPA2B1 CCND1 CBX3 IL6R HMGA1 CCL5 NPM1 ANGPT2 MAP3K20 BMPR1B ADAMTS12 GATA1 NUMBL CIP2A PIP5K1A FAT1 CREBBP PPM1L PTPN6 TWIST1 APOE IFNB1 PARD3 NEFL MECP2 BMP2 NRN1 AKT1 MAVS PGR SELPLG TXN ATF4 TGFB1 VRK2 POMC POU2F2 ADORA2B TRAF6 CP ST14 IGF1 NTRK2 CRH ESR2 TGFBR1 PYCARD HS6ST1 FOS DAXX TRIM38 TNFRSF25 FCGR2A DUSP5 VIP CD44 APP AGXT ZNF382 EED ADAM12 ZBTB7A PLCD4 CACNA1A FOXP3 DLK1 TFR2 ACE2 SOCS3 DEPDC1 SMAD2 ZFP57 MYBL2 MAP3K1 FAS FPR1 CDK7 SRC PROK1 DDR1 KLF6 NR4A3 TNF PDLIM2 LAMA3 SERPINF1 MAPKAPK2 PPP2R3A CKS1B CLCN5 FGF1 BCAS3 ECSIT PRKCE CRY1 OSM DNAJA3 HSP90AA1 KDM5B PRG3 MTOR
